Paper: PMC12699944
Gene lists read by software from the paper's tables and supplementary files (Rummagene). Names were converted to human gene symbols, whatever the organism studied; row order is not kept.

Column: Table_1.docx-1-Gene
Genes (5): PVALB, PRKCB, WNT3, WNT11, GNAQ

Column: Table_2.xlsx-Sheet1-Supplementary_Table_S4_KEGG_annotation_of_the_DEGs
Genes (272): KRTCAP3, CD180, LAT2, GABRR3, CYTL1, ZNF831, P2RY10, GALNTL6, TMEM132C, TSSK3, RLN1, ABCA13, PRF1, GABRA4, APOA4, SLC22A31, ZNF217, RGS20, HSPA12B, CLDN17, CCR9, LRRTM2, ARL2, TRIM71, WDR27, AICDA, SH2D4B, DYNLT5, TDRD12, INS, ARC, CLCA2, GFI1B, MZB1, SACK1D, MYOG, MNX1, BCAN, PLAC8L1, SGCZ, WDFY4, FGF16, FOXJ1, TAC1, OTOP3, STARD10, CD79B, POU4F3, LRIT1, CIMIP2A, SLC35F3, CYP3A7, SCX, OTOG, FKBP5, CACFD1, CAMKV, ANKFN1, RIMS1, ADCYAP1R1, EXOC3L4, ANGPTL5, ACVR1C, TMPRSS2, MYO1H, PRTG, GSG1, SLC10A4, RSAD2, SLAMF8, CPNE7, UNC13A, SSTR3, SYTL5, GBX1, OR5AS1, INSYN2B, NTSR1, MRPS34, PRSS56, CMPK2, CALB1, NETO1, COCH, MX1, MUC1, HAL, HPCAL4, CDH8, RGPD1, CACNA1I, GRM3, DNAI2, ZNF804B, APOLD1, HRH4, EGFL6, NEUROD6, CD72, XK, IFI6, LIPI, OR52L1, FLT3, IKZF3, MAB21L1, VWDE, GLOD5, PIF1, GPR141, LITAF, ITIH3, EML3, PAX9, NPFFR1, ONECUT2, GRIN1, DIRAS2, CCDC78, SOX14, XAF1, CLDN34, PDE11A, GPRC6A, GPR18, PAX5, IKZF1, PRSS55, GNLY, WNT3, PAX1, DGKI, KCTD7, PAX2, SYK, EPB42, PTCRA, PTPRQ, CXCR5, AGR3, RTN4R, ACSM4, EPSTI1, SMIM24, SLC6A20, COPRS, TGM4, GRID1, ZP3, WDPCP, RCCD1, ADRB3, DRC12, FAM181A, CCDC102B, LAMB4, LACC1, MYT1L, OASL, DISP2, BCO2, ATP8A2, TENM4, IFIT5, CHRNA9, BHLHE22, GRM4, REEP6, ALX1, DAB1, KRT75, SEZ6L, TCF21, DRC9, TRPC4, TRABD2A, GPR171, CBY2, IL18BP, MIOX, DLGAP2, ACTC1, SERPINA9, PCSK9, BAIAP2L2, TSPAN8, FMN2, STEAP4, MINAR1, CDH22, IL21R, LAG3, PCDH17, LRRC55, PEX5L, POU1F1, DRC7, TRPM2, KIF20B, CCDC178, SSTR1, POU2AF1, BHLHE23, RD3L, PCDHA11, SFTPA1, MLPH, CCN6, SPHKAP, DIO1, GDF2, MAMDC4, SDSL, HOXC4, JAML, EMB, IL1R2, ANKRD33B, RGR, TMEM156, FOXI3, VPREB3, CTLA4, SAMD7, SPAG16, RASAL1, MAL, SELENOW, MYBPC2, JAKMIP1, HNF1B, MAEL, CALCA, CD6, AMN, GBP7, TMEM200A, CTSE, AGT, SLAMF1, KCNH8, SOX11, GPRIN2, PDE6H, TRAF3IP3, ATOH1, KCTD4, SLC30A10, SERPINA5, SLC26A4, TNFRSF13B, TMPRSS4, SLA, YBEY, CABYR, HTR3A, CKMT1A, POMC, RNF17, CFAP45, CENPA, CACNA2D3, HTR1E, SPDEF, CARMIL2, COX20, LYZ, GRIN2B, ESRRB, MEP1A, RFX8, SPIC
